Gene lists read by software from the paper's tables and supplementary files (Rummagene). Names were converted to human gene symbols, whatever the organism studied; row order is not kept.

Genes (53): SLC35F1 SRRT MICU2 SCN5A LRCH1 KCNE1 ATP1B1 NME7 LITAF LIG3 CAV1 HERPUD2 DPT SLC22A14 KCNH2 VTI1A RNF207 SETBP1 PDZRN3 ITGA9 KCND3 LSP1 FAF1 SYT10 KLF12 GJA1 KIAA1755 HAND1 ANAPC7 ARHGAP24 NR3C1 TBX20 TBX3 MEIS1 KCNQ1 KCNJ2 NFIA NOS1AP BCAT1 MYH6 SIPA1L1 SGIP1 NFKB1 MYOCD SCN10A CEP85L CDKN1A BNIP1 CNOT1 CD34 TBX5 FADS1 OLFML2B
Column: 41431_2018_295_MOESM1_ESM.docx-3-Closest_gene
Caption: included in the discovery phase of this study, totaling approximately 30,000 samples (Supplementary Tables **1**)  Supplementary material

Paper: PMC6777533
